Source: Rummagene, which extracts columns of genes from supplementary tables. Genes are given as human symbols even where the study used another organism, and not in the table's order.

Genes (1667): ABCA1 ABCC10 ABCC9 ABHD13 ABHD17A ABHD18 ABHD6 ABL1 ABLIM3 ABRA ABTB1 ACBD4 ACE2 ACOT12 ACOT2 ACOT9 ACVR1 ACY3 ADAM11 ADAM23 ADAM8 ADAMTS10 ADAMTS14 ADAMTS19 ADAMTS2 ADAMTS4 ADAMTSL2 ADCY4 ADGRB3 ADGRF5 ADGRG6 ADGRL3 ADM ADORA2B AEBP1 AFAP1L1 AGO1 AHDC1 AHNAK2 AIFM2 AIP AKAP11 AKAP19 AKAP8L AKIP1 ALDH1L2 ALKBH5 ALKBH8 ALOX5AP ALPL AMIGO2 AMOTL2 AMPH AMT ANGPT4 ANGPTL5 ANGPTL6 ANKDD1A ANKFN1 ANKRD13D ANKRD20A1 ANKRD34A ANKRD50 ANKRD6 ANKS1B ANO2 ANO9 ANTXR1 AP2B1 AP2M1 AP3S1 AP4B1 AP5B1 APBA3 APBB1IP APLF APOA1 APOC2 APOC4 APOD APOM AQP1 ARAF ARAP3 ARFRP1 ARHGAP10 ARHGAP15 ARHGAP17 ARHGAP24 ARHGAP26 ARHGAP31 ARHGAP42 ARHGEF1 ARHGEF19 ARHGEF2 ARHGEF28 ARHGEF33 ARID3B ARL14EP ARMCX4 ARNT ARPC1B ARPC4 ARRDC2 ARRDC5 ARSL ART3 ARX AS3MT ASB1 ASB13 ASB3 ASB8 ASCC3 ASCL2 ASGR1 ASIC4 ASPHD2 ASTL ATG16L2 ATM ATP10D ATP12A ATP1A3 ATP1B1 ATP2A2 ATP2C2 ATP6V0A4 ATP8B3 AURKC AXL B3GALT4 B3GNT7 B4GALNT1 B4GALT5 B4GAT1 B9D2 BAALC BACE2 BAG2 BATF3 BBS2 BCAR1 BCAT1 BCL10 BCL2L10 BCL6 BCL7C BCO2 BDKRB1 BDKRB2 BEND6 BEST1 BEST4 BICC1 BLVRA BMP1 BMP7 BNIP5 BOC BPIFA2 BPIFB2 BRD10 BRINP2 BST1 BTBD19 BTG3 BTLA BTN2A1 BTNL8 BUB1B-PAK6 C10orf105 C11orf91 C19orf38 C19orf47 C19orf84 C2CD4C C3 C3AR1 C4A C4BPA C4orf33 C4orf54 C5AR2 C5orf46 C5orf52 C8orf58 CABLES1 CALCRL CALHM1 CALM1 CAMK2A CAPN1 CAPN10 CAPN11 CAPZB CARD11 CARD6 CARD8 CASP10 CASP4 CASP8AP2 CATSPERQ CATSPERZ CBLN4 CCDC102A CCDC124 CCDC152 CCDC170 CCDC171 CCDC183 CCDC184 CCDC188 CCDC192 CCDC200 CCDC27 CCDC38 CCDC54 CCDC61 CCDC71 CCDC74A CCDC82 CCIN CCL27 CCL28 CCM2 CCM2L CCN2 CCN3 CCNA1 CCNC CCND3 CCNH CCNJL CCR10 CCS CCSER2 CD160 CD27 CD274 CD300C CD58 CD63 CD70 CD93 CD99L2 CDA CDC14B CDC14C CDC16 CDC25B CDCA7L CDCP1 CDH7 CDIP1 CDK11B CDK14 CDK20 CDK9 CDKL1 CDKL4 CDKN2AIP CDKN2D CDR2 CEBPD CEBPE CEL CENATAC CENPB CENPT CEP112 CEP162 CEP57 CES5A CFAP20 CFAP410 CFAP97D2 CFHR3 CFI CFLAR CHD1 CHFR CHKB CHN1 CHRM4 CHST12 CHST6 CHURC1 CIC CIMAP3 CIMIP6 CIRBP CIRSR CISH CITED4 CIZ1 CKMT2 CLASRP CLCN4 CLDN1 CLDN10 CLDN16 CLDND1 CLDND2 CLEC11A CLEC12A CLEC14A CLEC2D CLEC4C CLEC9A CLIC4 CLK1 CLSTN3 CMPK2 CMTM3 CMTR1 CNEP1R1 CNGB1 CNN3 CNR1 CNTN2 CNTNAP3C COL11A2 COL16A1 COL18A1 COL21A1 COL4A5 COL5A3 COL6A3 COLGALT2 COPS8 COQ8B CORO1C CORO6 CORO7 COTL1 COX11 CRACR2A CRB1 CREBRF CRIP1 CROCC CRY1 CRYAB CRYBG2 CSDC2 CSRNP1 CSRNP3 CST3 CTDSP1 CTDSP2 CTRL CTSA CTTNBP2NL CUEDC1 CUL9 CWF19L2 CX3CR1 CXCL11 CXCL13 CYB5R2 CYP17A1 CYP1B1 CYP21A2 CYP26B1 CYP27C1 CYTH1 CYYR1 DACT1 DAPK3 DBP DCAF12L1 DCAF12L2 DCAF15 DCBLD2 DCSTAMP DCTD DCTN1 DCTN3 DCUN1D3 DDA1 DDIT4L DDO DDX3X DENND2A DENND2D DENND3 DENND4B DENND6A DEPDC1 DEPDC5 DEPDC7 DEPP1 DERA DERL3 DHX58 DHX8 DIDO1 DIP2C DIPK1C DIRAS3 DISP1 DKK3 DLGAP3 DLX3 DMWD DNAJC5B DNASE2 DNM1 DNTTIP1 DOCK1 DOCK10 DOCK11 DOCK5 DOCK8 DOK1 DORIP1 DPP4 DPY19L1 DRAM2 DRC11 DRP2 DSE DSG4 DTHD1 DTNBP1 DUSP11 DUSP19 DUSP6 DUXB DYNC1LI2 DYNC2H1 DYNLT1 DYSF DZIP1 DZIP1L ECHDC1 ECSCR EDN2 EEF2K EFCAB5 EFHD1 EGFL6 EGFL7 EGLN2 EIF4EBP2 EIF5A2 ELF1 ELFN1 ELK3 ELL ELMO2 ELOVL3 ENG ENO2 ENTPD3 EPC1 EPC2 EPDR1 EPHA5 EPHX4 EPS15L1 EPS8 EPSTI1 EPYC ERAP2 ERCC5 ERCC8 ERG ERICH3 ERICH4 ERLIN1 ERMN ERO1A ERP27 ESS2 ETS2 ETV1 ETV3L ETV4 EVA1B EVPLL EXO5 EXOC3 EXOC3L2 EXOSC10 EXOSC9 EXTL1 FAAP20 FAM110C FAM124B FAM167B FAM171B FAM177B FAM181B FAM193B FAM228A FAM240C FAM50B FAM76A FATE1 FAXC FBF1 FBLL1 FBN1 FBXL12 FBXL15 FBXL22 FBXO24 FBXO30 FCGR1A FCGR3A FERRY3 FGF1 FGF11 FGF17 FGFBP2 FGFR2 FHDC1 FHL3 FILIP1 FKBP10 FKBP15 FKBP1A FLG FLII FLVCR2 FLYWCH1 FMOD FOXN3 FOXP3 FPR3 FRK FRMD3 FRMD4A FSIP1 FST FUT3 FUT4 FUT6 FUT8 FXYD5 FYN FZR1 GAB2 GABRR2 GADD45A GADD45B GAL3ST4 GALNS GALNT16 GALNT18 GALNT6 GALR1 GAPT GAS6 GASK1B GATM GCKR GDF11 GGA2 GGT5 GIT2 GJA1 GJC1 GLB1 GLDN GLI3 GLIPR1L1 GLIS3 GLUL GLYATL2 GMEB1 GMNN GNA13 GNG12 GNL1 GNPTAB GNRH1 GOLGA6L7 GOLGA8J GOLGA8N GOLGA8Q GOLGA8T GOSR2 GPAT2 GPATCH11 GPATCH3 GPC6 GPR141 GPR150 GPR153 GPR22 GPR31 GPR34 GPR52 GPR68 GPR75 GPR82 GPR85 GPX4 GPX7 GPX8 GRAMD1B GRAP GRAPL GRB10 GREB1L GRIK2 GRIN2B GRIN2D GRIP2 GRN GSDME GSG1L GSTM3 GSTO2 GSTP1 GSTT2B GTF2IRD2 GTPBP8 GUCY1A2 GUCY1B1 H6PD HAS3 HAUS8 HBA1 HBEGF HCFC2 HCRT HDAC5 HDAC7 HDX HEBP1 HEG1 HELB HERC6 HIVEP3 HK1 HKDC1 HLA-DPA1 HLF HMBOX1 HMCN2 HNRNPA1L2 HOGA1 HOPX HOXA2 HOXD8 HP HPDL HPS1 HS3ST6 HSD17B14 HSF5 HSPA12B HSPG2 HTRA1 HUNK HYI IFI27 IFIT1 IFIT2 IFIT3 IFIT5 IFNAR1 IFNGR2 IFT54 IGF2R IGFALS IGFBP3 IGFBP7 IGSF3 IKBIP IKZF2 IKZF4 IL10RB IL17RD IL1RAP IL22RA2 IL23R IL34 IL5 ILDR2 ILKAP INAFM1 INF2 INO80C INPP5B IQCK IQGAP1 IRF2BP2 ISCU ISLR ISYNA1 ITGA2 ITGA2B ITGA5 ITGB1 ITGB4 ITIH4 ITPKC ITPRIP ITSN2 JAG2 JCAD JDP2 JSRP1 JUND KANK3 KAZALD1 KBTBD3 KBTBD7 KCNA2 KCNC1 KCNG1 KCNJ1 KCNK4 KCNK5 KCNK7 KCNMA1 KCNQ1 KCNQ4 KCNS1 KCNT1 KCTD12 KCTD14 KCTD6 KDM2A KDM4E KDR KHDC3L KHNYN KIAA0040 KIF12 KIF16B KIF19 KIF22 KIF5B KIF6 KIRREL1 KITLG KLF14 KLF4 KLF6 KLHDC1 KLHL20 KLHL22 KLRD1 KMT2A KPNA5 KRABD3 KRABD5 KRT40 KRTAP3-1 LAMA4 LAMB1 LAMP3 LASP1 LAT2 LCAT LCN12 LDLRAD2 LGALS3 LGALS7B LGI2 LGSN LHFPL4 LHFPL6 LILRA5 LILRA6 LIN37 LINGO3 LIPC LIPE LIPG LIPT1 LMCD1 LMNA LMO2 LMOD3 LNPEP LOC100653133 LOC102723475 LOC102724197 LOC105376722 LOC105377805 LOC107987269 LOC730098 LOXL1 LOXL3 LPAR4 LPAR5 LPCAT2 LPXN LRCOL1 LRP2 LRRC2 LRRC4 LRRC49 LRRC4B LRRC8C LRRK1 LRRN1 LSM10 LSM11 LTBP3 LTK LURAP1 LUZP1 LY96 LYPD5 LYSMD4 LZTS2 M1AP MACF1 MAGEB10 MAMDC4 MAML2 MAMSTR MAN1A1 MAP1B MAP2K3 MAP2K7 MAP3K12 MAP3K14 MAP3K15 MAP3K4 MAP3K6 MAP3K7 MAP3K7CL MAP4 MAP4K2 MAPK14 MAPK3 MAPK7 MAPRE3 MARCHF1 MARCHF3 MARCKS MARVELD1 MASP2 MAST3 MBNL1 MBOAT1 MCAM MCF2L2 MCTP1 MCUB MDFI MDFIC MDK ME1 MECOM MED4 MEF2A MEF2C MEGF9 METTL17 METTL21A METTL21C MFAP2 MFSD2A MFSD2B MFSD6L MGARP MGAT1 MGP MGST3 MIB1 MIB2 MICB MIER1 MIER2 MITD1 MITF MKNK1 MLKL MLLT6 MMP14 MMP19 MMP2 MMRN2 MN1 MNS1 MOB1A MORC3 MOXD1 MPP3 MPRIP MPZL2 MREG MRGPRX2 MRNIP MRPL27 MRTFA MRTFB MS4A14 MS4A6E MSRB1 MT1F MTMR11 MTRES1 MTRFR MTSS2 MUSTN1 MVB12A MVD MX1 MXRA5 MXRA8 MYCT1 MYD88 MYH7 MYH9 MYL11 MYL12A MYO7B MYO9B NAB1 NADK NAGK NANOS3 NAV2 NCKAP1 NCKAP5L NCOA3 NDE1 NDP NEB NEK10 NEMP2 NFATC2 NFIC NFILZ NFKBIA NFYC NGF NHERF4 NHLRC3 NHS NID1 NID2 NINJ2 NIPAL3 NIPAL4 NIPSNAP3B NISCH NKX2-8 NLRC3 NLRP14 NLRP3 NLRP7 NLRP9 NME8 NMI NMT1 NNT NOC3L NOD1 NOTCH1 NOTCH2NLA NPC2 NPFFR1 NPFFR2 NPR1 NQO1 NR1D1 NR2E3 NR2F1 NR2F2 NRBP1 NRG1 NRGN NRIP2 NRM NRN1L NRSN2 NT5DC2 NUAK1 NUDT10 NUDT11 NUDT17 NUMBL NUP160 NXPE3 OAS1 OAT OBI1 ODAD2 OGDHL OGFR OMD OPRL1 OSBPL3 OSBPL7 OSR1 OTOF OTUD1 OTUD3 P2RX7 P2RY14 P4HA2 PADI3 PAM PAM16 PAPOLG PAQR7 PAQR8 PARP6 PARVB PASK PAXX PBX2 PBX4 PCDH11Y PCDHB12 PCDHGA11 PCNX1 PCSK2 PCSK7 PCSK9 PCYT1B PDE11A PDE1B PDE4D PDE8A PDGFRB PDK4 PDLIM3 PDZD9 PECAM1 PEF1 PER1 PER2 PER3 PEX14 PFKP PGAP1 PGLYRP2 PGPEP1 PGS1 PHACTR2 PHC2 PHF1 PHF11 PHGDH PHKG1 PHLDA1 PHLDA3 PHLDB1 PHYHIPL PIEZO2 PIF1 PIK3IP1 PILRA PIP4K2B PIP5K1C PIP5KL1 PISD PITPNC1 PITX3 PIWIL2 PIWIL4 PJVK PKD1 PKD1L2 PKDCC PLA2G4B PLA2G4C PLAAT3 PLAGL1 PLAU PLEKHA6 PLEKHG2 PLEKHG3 PLEKHH3 PLEKHM1 PLEKHM3 PLIN4 PLK3 PLK5 PLLP PLS3 PLSCR1 PLSCR4 PLXDC2 PLXNA4 PLXND1 PMP22 PNMA5 PODNL1 PODXL POLR1H POLR3G POMGNT2 POPDC1 POU5F1 PPA1 PPARA PPBP PPFIBP1 PPIE PPM1B PPP1R12A PPP1R12C PPP1R3D PPP1R3G PPP1R9B PPP2R3C PPP2R5B PPP2R5C PRB3 PRCP PRDM1 PRDM2 PRELP PRICKLE1 PRICKLE4 PRIMA1 PRKD3 PRMT2 PRODH PROKR1 PROM2 PROS1 PRPF18 PRPH PRR29 PRR35 PRR4 PRR5 PRRG4 PRRX1 PRSS1 PRSS22 PRSS36 PRSS54 PRXL2C PSIP1 PSMA5 PSMC3 PSMD5 PSME2 PTGFRN PTGIR PTHLH PTPN1 PTPN14 PTPN2 PXK QKI QRSL1 QSOX1 R3HDM2 RAB12 RAB31 RAB32 RAB3IL1 RAB40A RABGAP1L RAD51AP2 RAP2B RAP2C RAPGEF3 RARA RARB RARS2 RASA4B RASGEF1A RASGEF1B RASGRP3 RASL10A RASL10B RASSF1 RBM42 RBM7 RBMS1 RBMS3 RBSN RCAN1 RCN1 RCN3 RDH10 RDH5 REC8 RECK REEP4 REL RELL1 REM2 RERGL RESF1 REX1BD RFTN1 RFX1 RGL4 RGS14 RGS16 RGS19 RGS3 RGS9 RHD RHOH RIC8A RIGI RIMBP3B RIN2 RINL RIOX1 RNASEH2C RNASEL RNF121 RNF122 RNF152 RNF183 RNF216 ROR1 RORB RPH3AL RPP30 RRAGB RSAD2 RSPO3 RSU1 RTN4IP1 RUFY4 RWDD4 RXRG RYR1 SAFB SALL2 SAMD3 SAMD4A SAMD9 SARNP SBNO2 SBSPON SCARF1 SCD5 SCN3B SCO2 SCPEP1 SDC1 SDC3 SDCBP2 SEC14L1 SEC23A SELENBP1 SEMA4C SEMA4D SEMA6A SEMA6D SEMA7A SEPTIN11 SEPTIN7 SERINC3 SERPINA1 SERPINE2 SERTAD3 SERTM1 SETBP1 SETDB2 SETX SF3A3 SFMBT2 SFRP1 SFXN5 SGCE SGF29 SGSM1 SH2B3 SH2D3A SH2D3C SH2D7 SH3BP2 SH3GL1 SH3KBP1 SH3PXD2A SH3PXD2B SH3RF3 SHANK3 SHB SHFL SHKBP1 SHOC1 SHROOM4 SIGLEC1 SIGLEC16 SIGLEC5 SIN3B SIPA1 SIRPB1 SKI SKIC2 SKIDA1 SLA SLC16A3 SLC17A8 SLC1A3 SLC22A11 SLC24A4 SLC25A28 SLC25A31 SLC25A34 SLC25A43 SLC26A11 SLC26A8 SLC27A3 SLC29A1 SLC2A3 SLC30A10 SLC36A4 SLC3A1 SLC44A1 SLC46A2 SLC46A3 SLC4A8 SLC5A4 SLC6A12 SLC6A15 SLC7A14 SLC7A5 SLC8A2 SLC9A6 SLF2 SLFN14 SLITRK6 SMARCC2 SMIM31 SMIM32 SMIM5 SMTN SNAP91 SNN SNRK SNX14 SNX27 SNX29 SNX3 SOCS5 SOD3 SORCS3 SORL1 SOS1 SOS2 SOWAHD SOX17 SOX18 SP100 SP140L SP8 SPAAR SPATA12 SPATA31C2 SPATA45 SPATA6 SPDYE11 SPG7 SPIN1 SPINK5 SPNS2 SPNS3 SPRED1 SPRY4 SPTAN1 SPTBN5 SQSTM1 SRC SRI SRRM3 SSBP4 SSH2 SSMEM1 SSTR5 ST3GAL1 ST3GAL2 ST6GALNAC2 ST8SIA4 STAC3 STAG2 STAMBPL1 STARD3 STARD9 STAT2 STAT3 STAT4 STAT6 STEAP1B STEEP1 STK11 STK17A STK26 STK38 STK40 STMN4 STOX1 STRIP1 STX2 STX4 STX7 STYXL2 SULF2 SUPT6H SUSD2 SV2B SYCP3 SYDE1 SYNE2 SYNE3 SYNGAP1 SYNJ1 SYPL2 SYT11 TAC3 TACR2 TAF3 TAFA3 TAGLN2 TAGLN3 TANK TAPBP TAPBPL TAS1R3 TAS2R40 TAX1BP3 TBC1D1 TBC1D20 TBCK TBX6 TBXA2R TBXAS1 TCEA2 TCF4 TCIRG1 TCL1B TCN1 TCP11 TCP11L1 TDRD7 TEAD1 TEAD4 TECPR2 TECTB TEF TEK TENT5C TET1 TEX10 TEX26 TFCP2L1 TFE3 TFIP11 TFRC TGFB1 TGFBR1 TGM1 THBD THRA THSD1 THSD7B TIAM2 TICAM2 TIE1 TIMM10B TIMM29 TIPIN TLR2 TLR3 TLR6 TLR9 TM4SF18 TM6SF1 TMC1 TMC6 TMCC2 TMEM108 TMEM121B TMEM126B TMEM143 TMEM14A TMEM163 TMEM169 TMEM240 TMEM243 TMEM255B TMEM265 TMEM31 TMEM47 TMEM88 TMIGD3 TMT1A TNC TNFRSF11B TNFRSF13C TNFRSF18 TNFRSF1A TNFRSF6B TNFSF11 TNFSF8 TNIP2 TNNI2 TNR TNS2 TOR1AIP1 TOR3A TOR4A TPBGL TPCN2 TRABD2B TRAF3 TRANK1 TRAPPC3L TREH TRIL TRIM2 TRIM34 TRIM35 TRIM56 TRIM6 TRIM9 TRIOBP TRNAU1AP TRPA1 TRPC1 TRPM5 TRPV3 TSGA10IP TSHB TSHZ3 TSPAN2 TSPAN32 TSPO2 TSPYL1 TSPYL2 TSPYL4 TSSC4 TSSK4 TSTD3P TTC39C TTLL5 TTPA TTYH2 TUBA3D TUBGCP3 TULP1 TULP3 TVP23C TWF2 TYK2 UBA7 UBAC1 UBASH3B UBP1 UBR2 UCHL1 UCN2 UGCG UGGT2 UGT2B7 UNC13C UNC93B1 UPB1 USF2 USH1G USHBP1 USP20 USP28 USP36 USP6 UTF1 UTY VAT1L VENTX VEPH1 VEZF1 VIM VLDLR VOPP1 VPS36 VSIG10L2 VSIG8 VWA1 VWDE VWF WASHC2A WASHC4 WBP1L WBP4 WDFY1 WDR59 WDR86 WEE1 WFDC10B WIF1 WIPF1 WNT1 WNT10B WNT6 WNT7A WRN WTAP WWC3 WWTR1 XAF1 XG XKR7 XRCC1 YAP1 YBX3 YJU2B YPEL3 YWHAH ZACN ZBTB14 ZBTB17 ZBTB20 ZBTB38 ZBTB46 ZBTB7A ZBTB7C ZC3H12C ZEB1 ZEB2 ZFAND2B ZFP36L1 ZFP92 ZFTA ZFYVE1 ZG16 ZKSCAN4 ZKSCAN7 ZMAT3 ZNF136 ZNF154 ZNF211 ZNF214 ZNF219 ZNF248 ZNF257 ZNF273 ZNF276 ZNF292 ZNF334 ZNF33A ZNF358 ZNF366 ZNF415 ZNF428 ZNF469 ZNF512 ZNF563 ZNF576 ZNF641 ZNF689 ZNF699 ZNF709 ZNF710 ZNF774 ZNF80 ZNRF1 ZRANB1 ZRSR2 ZSCAN18 ZSCAN20 ZSCAN26 ZYX
Column: JCMM-27-1947-s004.xlsx-gene_cluster-cluster3
Caption: package, with a total of 4005, 2925, and 102 yielded from each comparison (Data **S2**)  Data S2  Click here for additional data file

Genes (1198): AADAC ABCA5 ABCA6 ABCB9 ABLIM1 ABTB3 ACAN ACAP3 ACOT4 ACOT6 ACSM5 ACTR1B ACVR1B ACYP1 ADAM12 ADAM17 ADAM20 ADAMTS12 ADAMTS9 ADAT3 ADD3 ADH1B ADH7 ADORA2A ADRM1 ADTRP AGAP6 AGAP9 AK7 AKAP5 AKR1C4 AKR1E2 ALDH8A1 ALKBH3 AMIGO3 AMTN ANAPC15 ANGPT2 ANK1 ANKRD10 ANKRD12 ANKRD23 ANKRD26 ANKRD36B ANKRD39 AP5S1 AP5Z1 APOBEC3B APOLD1 ARAP2 ARG1 ARHGAP12 ARHGAP33 ARHGAP5 ARID3C ARIH2 ARL4A ARMC2 ARMC5 ARMS2 ARPC5 ARSH ARSK ASB16 ASCC2 ASH1L ASXL1 ATAD3B ATG14 ATG2A ATG4B ATL2 ATL3 ATN1 ATOSA ATP13A4 ATP5F1E ATP6V1C2 ATXN2L AVIL AWAT2 B3GNT2 BACH1 BAZ1B BBS1 BCL2L15 BCL6B BGN BLOC1S1 BMI1 BMX BOD1 BPTF BRAP BRCA2 BRD1 BRD9 BRICD5 BRME1 BRMS1 BTBD18 BTG1 BTG4 BTNL2 C11orf16 C11orf24 C12orf60 C14orf93 C16orf90 C17orf67 C18orf54 C1QTNF6 C1orf159 C20orf96 C22orf31 C2orf80 C3orf49 C3orf80 C4orf46 C7orf57 CA10 CA3 CABIN1 CACNA1I CACNG1 CADM2 CADPS2 CALHM3 CAMK2N1 CAMSAP1 CAMSAP2 CAPN12 CAPRIN2 CARNS1 CASP8 CASR CASS4 CCDC106 CCDC137 CCDC146 CCDC174 CCDC187 CCDC190 CCDC66 CCDC71L CCDC85B CCDC92 CCHCR1 CCKAR CCNL2 CCP110 CD99 CDC42BPB CDCA4 CDCA7 CDH13 CDH16 CDH6 CDHR5 CDK11A CDK3 CDK5RAP2 CDKN2B CDSN CEACAM16 CELF1 CENPK CENPW CEP131 CEP135 CEP250 CEP350 CEP89 CETN2 CFAP54 CFAP58 CFAP74 CFTR CHD4 CHEK2 CHL1 CHM CIP2A CITED2 CLASP2 CLCN6 CLCN7 CLDN15 CLDN9 CLEC12B CLEC16A CLEC18A CLEC2L CMC4 CMKLR2 CNFN CNGB3 CNPY3 CNTN3 CNTN5 COG1 COL1A2 COL3A1 COL4A1 COL5A2 COLQ COPS7B COQ3 CORIN COX7C COXFA4 COXFA4L2 CPAP CPB1 CPSF1 CPT1B CRAMP1 CRB2 CREB1 CREBZF CRKL CRLF3 CROT CRTC2 CRYBB1 CRYBB3 CRYZL2P-SEC16B CSAG2 CSMD2 CSNK1G2 CSTPP1 CTRC CTXND1 CTXND2 CUBN CUZD1 CWC25 CYP2D6 CYP3A43 CYP46A1 CYP4A11 CYP8B1 CYSLTR2 D2HGDH DAB1 DAGLB DBF4B DCAF5 DCBLD1 DCLK2 DCLRE1C DCP1A DCTN2 DDHD1 DDI1 DDIT3 DDX11 DDX20 DDX39B DDX42 DDX43 DDX51 DDX60L DEFB131B DENND6B DGAT2 DGCR8 DKK2 DLG5 DLX4 DMAP1 DNAH11 DNAH17 DNAJB13 DNAJC12 DPH7 DPP6 DRAP1 DRC11L DRC12 DRC5 DRD3 DSTYK DTX2 DUSP12 DUSP29 DXO DYNLT4 DYNLT5 DYRK1A DYRK2 E2F6 EBP ECHDC2 EDDM13 EFCAB3 EFCAB8 EGFL8 EGFR EHMT1 EIF2B2 EIF5 ELAPOR2 ELF2 EML4 EMP1 EMP2 EN1 ENAM ENGASE ENPP1 ENTHD1 EPHA4 EPN2 ERAS ESYT3 ETFB EXOSC1 EXOSC3 EXOSC7 EXOSC8 EXPH5 F11R F5 F8A1 FADD FAM131C FAM13A FAM156B FAM194C FAM216A FAM229A FAM3D FAM50A FANCA FANCL FAR1 FAU FBP1 FBRS FBXL19 FBXO21 FBXO48 FBXW2 FCAMR FCF1 FFAR4 FGD1 FGD4 FGF20 FHIP2A FIBIN FIGNL1 FIMP1 FKBP2 FLACC1 FMO4 FMR1 FN1 FNBP4 FOXD4L3 FOXL2 FOXP4 FRA10AC1 FRMD5 FUBP3 FUOM FYRD1 GABRB1 GALNT12 GAPVD1 GATA1 GATAD2B GBP7 GDAP1L1 GDAP2 GDF6 GEMIN7 GEN1 GFAP GFRA3 GGNBP2 GGTLC1 GJA4 GJB2 GLB1L GLDC GLIPR1L2 GLMP GNAS GNG4 GOLGA6A GOLGA6B GOLGA6L10 GOLIM4 GORASP1 GPATCH2L GPC5 GPD1 GPER1 GPR155 GPR180 GPR19 GPR37L1 GPR4 GPR83 GPRC5D GPT GREM1 GRIK3 GRM8 GRPR GSDMB GTF2H4 GYS2 GZF1 H3-3B H3C3 HBE1 HCRTR1 HEATR3 HELLS HES1 HEXIM2 HEYL HHLA2 HIGD1C HMGB2 HNRNPD HNRNPLL HNRNPUL1 HROB HSD17B11 HSFX4 HSPBAP1 HTR1F HUWE1 HYAL2 HYCC2 ICE1 IDH3B IFTAP IGFBP5 IGFBPL1 IGHMBP2 IGLON5 IGSF11 IL17C IL36G IL40 IMPG2 INO80E INTS11 INTS3 INTS4 INTS6 IQSEC2 IRF7 IRS1 ISG15 ISG20 ISLR2 ISY1 ITGA10 ITGAV ITGB1BP1 ITGB8 ITPR2 JADE1 JAG1 JMJD8 JOSD1 JOSD2 KAT8 KCNA5 KCNB2 KCNC3 KCNE4 KCNG2 KCNH1 KCNJ9 KCNK1 KCNMB4 KCNS3 KCTD5 KDELR3 KDM2B KDM5C KERA KHSRP KIAA1549L KIFAP3 KIN KIRREL2 KLF1 KLF11 KLF7 KLHL18 KLHL34 KLK1 KLK6 KLKB1 KLRC2 KMT2B KMT2E KMT5A KRT10 KRT32 KRT74 KRTAP29-1 L1CAM LAMB4 LAMC1 LBHD1 LBR LECT2 LEF1 LENG8 LHFPL3 LIG1 LIMS4 LIN52 LIN54 LIN9 LMNTD2 LMO1 LMTK3 LOC100533997 LOC101059915 LOC102724474 LOC107984638 LOC107985729 LOC107986982 LOC107987372 LOC112267992 LOC114841035 LORICRIN LOXL2 LPO LRCH2 LRCH4 LRIG3 LRRC3 LRRC32 LRRC38 LRRC66 LRRCC1 LUC7L3 LUZP4 LY6G5B LY6H LY6K LZTFL1 MAD2L1 MAFB MAGED4B MAML3 MAP4K5 MAPK8IP3 MARCOL MARK3 MBD6 MBIP MBTD1 MCM9 MCRS1 MED20 MED24 MED27 MEIOB MEP1B MERTK MEST METTL22 METTL4 MEX3B MFF MGRN1 MGST2 MIA MIDEAS MIS18BP1 MKRN2 MLLT3 MOV10 MPIG6B MRGBP MROH2A MRPL1 MRPL11 MSANTD2 MSL1 MSR1 MSS51 MST1 MTCP1 MTLN MTM1 MUC20 MUC8 MUSK MX2 MYCN MYLK3 MYO1A MYO1B MYRF NAA80 NANOS1 NAPB NAPSA NASP NAT10 NAV3 NBEA NBPF10 NCAN NCAPH2 NDRG4 NDST3 NDUFS5 NEDD1 NF1 NFATC2IP NFE2L3 NFIB NGB NKAIN4 NKD1 NKPD1 NLGN4X NME4 NME7 NME9 NODAL NOL8 NOL9 NOSTRIN NOTCH2 NOTCH2NLC NOTCH3 NOX5 NPAT NPIPA3 NPIPA5 NPIPA8 NPIPB11 NPIPB12 NPPC NPY4R2 NR1D2 NR1H2 NR2C2 NR3C2 NR6A1 NRDE2 NRN1 NRXN1 NTN3 NTN5 NUDT12 NUP62 NUS1 OGFOD2 OLFML2B OPCML OR14A2 OR1E1 OR2B11 OR2T2 OR52N1 ORAI1 ORAI2 OSBPL11 OSBPL2 OSBPL6 OSBPL9 OSGIN1 OXTR P2RY12 P3H2 PACRG PACRGL PACS2 PAEP PAF1 PAH PALMD PAPPA2 PARL PARP12 PARP2 PARP9 PATE3 PATZ1 PAX8 PCDH17 PCDH19 PCDHB14 PCDHGA2 PCK1 PCMTD2 PCP2 PCSK4 PDE3A PDE6C PDGFA PDGFRL PDXK PELI1 PERP PEX3 PGA5 PGBD1 PHF13 PHKG2 PHRF1 PHTF1 PHTF2 PI4KB PIAS4 PICALM PICK1 PIGA PKHD1 PKLR PLA2G10 PLCZ1 PLD5 PLEC PLEK2 PLEKHG6 PLGLB1 PLK2 PLOD2 PLP1 POC1B POGLUT1 POLA2 POLD1 POLE4 POLG2 POLL POLM POLR2J3 POLRMT PON1 POU4F1 PPIL4 PPP1R13L PPP1R14C PPP1R1B PPP1R36 PPP1R42 PPP4C PPP4R3A PPT1 PQBP1 PRAP1 PRDM16 PRICKLE3 PRKAR1B PRKRIP1 PRMT1 PRMT9 PRPF3 PRPF31 PRPF40B PRPF6 PRPSAP1 PRR12 PRR13 PRR15 PRR3 PRSS27 PRSS3 PRSS38 PSMD10 PSMD9 PTBP3 PTCH2 PTER PTGER3 PTGER4 PTGES3L PTPN11 PTPN12 PTPN21 PTPRJ PTPRO PUM1 PXDN PYCR2 QSER1 RAB28 RAB30 RAB40AL RAB40B RAB41 RABL6 RAD54L2 RAD9A RAE1 RAG1 RAPGEF4 RAPSN RASL11B RAVER1 RBCK1 RBL1 RBM28 RBM41 RBM44 RBM6 RBMXL3 RECQL5 RELA REN RFTN2 RFX8 RGL3 RGS13 RGS17 RGS21 RHOBTB3 RHOT2 RIT1 RMI2 RNASE12 RNASET2 RNF10 RNF113B RNF115 RNF126 RNF133 RNF151 RNF214 RNLS RNMT RPGR RPS4Y2 RPS6KA4 RPS6KB2 RPS6KL1 RRH RS1 RSF1 RSPH10B2 RSPH6A RTEL1 RTL8A RTN4R RUNX2 S100A10 S100A11 S100Z SACK1E SALL4 SAMD12 SAXO4 SCG2 SCGB3A2 SCN3A SCN9A SCNN1D SDCCAG8 SDHAF2 SDR42E2 SEC63 SEMA3G SEMA4G SEMA6C SENP1 SERINC4 SERPINA6 SERPINE1 SETD1A SETD1B SETD2 SETD5 SETDB1 SETSIP SEZ6 SF3B2 SFRP2 SGK1 SGSH SH3BGRL2 SH3D19 SH3GL2 SIK2 SIKE1 SIPA1L2 SIRT2 SKIL SKOR1 SLC10A3 SLC15A5 SLC16A12 SLC20A1 SLC22A1 SLC22A16 SLC22A6 SLC24A2 SLC25A19 SLC26A6 SLC2A11 SLC2A7 SLC30A1 SLC34A1 SLC35B4 SLC37A2 SLC38A6 SLC4A1AP SLC4A5 SLC4A7 SLC5A7 SLC8B1 SLC9A5 SLITRK1 SLITRK2 SLITRK4 SLITRK5 SMAGP SMARCD1 SMC1A SMC6 SMCHD1 SMG1 SMIM38 SMIM41 SMOC2 SNRNP35 SNRPB2 SNRPN SNTB1 SOFU1 SORCS1 SOX13 SOX2 SOX8 SPACA4 SPACDR SPAG8 SPATA21 SPATA25 SPATA7 SPATA9 SPDYE15 SPDYE16 SPDYE6 SPESP1 SPINDOC SPINK13 SPINK2 SPMIP10 SPNS1 SPRED2 SPRR2A SPTB SRGAP2C SRPX2 SRSF5 SSH1 SSH3 SSUH2 STAP1 STARD10 STARD13 STARD6 STK25 STOML3 STX16 STX18 STXBP4 STXBP5 SULF1 SULT1A3 SULT1C2 SUMO2 SUN2 SUPT4H1 SUPT5H SUPT7L SYCE1 SYNGR4 SYT10 SYT6 TAB2 TAC1 TAF1 TAF6 TAOK1 TAOK2 TAPT1 TAS2R19 TBC1D10B TBC1D17 TBC1D22B TBC1D7-LOC100130357 TBL3 TBP TCF15 TCF19 TCF3 TDRD5 TEKT3 TES TET2 TEX11 TEX38 TEX47 TG TGFB2 THAP10 THOC6 THY1 THYN1 TIA1 TMA16 TMEM114 TMEM177 TMEM184C TMEM185A TMEM229B TMEM248 TMEM253 TMEM278 TMEM52B TMEM61 TMEM79 TMEM86B TMEM92 TMPPE TMTC3 TNFAIP8 TNFSF15 TNN TNRC18 TNRC6B TOMM40L TOPAZ1 TP53TG3D TPM3 TRA2A TRAFD1 TRAPPC14 TRAPPC2 TRAPPC2B TRDMT1 TREM2 TREX2 TRIAP1 TRIM4 TRIM45 TRMT2A TRMT61A TRPM3 TSC1 TSC2 TSC22D1 TSC22D4 TSKU TSPAN5 TSPAN6 TSR2 TTC21A TTF1 TTLL11 TTLL4 TTLL7 TTLL9 TUBA8 TUT4 TXK TYMS UACA UBE2I UBE2J2 UBQLNL UBXN2A UFM1 UNC119B UNK UNKL UPK3B URB1 URM1 USP17L2 USP19 USPL1 UTP20 VANGL1 VCAN VEGFC VGLL2 VPS29 VPS45 VPS9D1 VSIG10L VWA2 VWC2L WIZ WNT3 WRAP73 XAB2 XIRP1 XKR4 XRCC3 XYLT2 YBX2 YTHDC1 YY1AP1 ZBED6 ZBED8L ZBTB49 ZC3H10 ZC3H7B ZC3HAV1L ZCCHC8 ZDHHC17 ZFHX4 ZFP2 ZFY ZIM2 ZMAT5 ZMYM5 ZMYM6 ZNF100 ZNF107 ZNF133 ZNF175 ZNF182 ZNF197 ZNF200 ZNF205 ZNF208 ZNF222 ZNF224 ZNF226 ZNF230 ZNF266 ZNF318 ZNF331 ZNF333 ZNF335 ZNF343 ZNF35 ZNF354C ZNF362 ZNF383 ZNF384 ZNF394 ZNF408 ZNF444 ZNF445 ZNF487 ZNF496 ZNF501 ZNF512B ZNF513 ZNF530 ZNF548 ZNF559 ZNF559-ZNF177 ZNF564 ZNF580 ZNF585A ZNF600 ZNF611 ZNF619 ZNF621 ZNF628 ZNF648 ZNF675 ZNF684 ZNF691 ZNF703 ZNF71 ZNF738 ZNF746 ZNF747 ZNF772 ZNF780B ZNF81 ZNF816 ZNF836 ZNF845 ZNF852 ZNF865 ZNF888 ZNF99 ZPR1 ZSCAN25 ZSCAN29 ZUP1 ZW10 ZXDA
Column: JCMM-27-1947-s004.xlsx-gene_cluster-cluster4
Caption: package, with a total of 4005, 2925, and 102 yielded from each comparison (Data **S2**)  Data S2  Click here for additional data file

Paper: PMC10339098 (part 2 of 5)
